Paper: PMC7816426
Gene lists read by software from the paper's tables and supplementary files (Rummagene). Names were converted to human gene symbols, whatever the organism studied; row order is not kept.

Column: 12864_2021_7374_MOESM5_ESM.xlsx-Down_regulated_genes-Unnamed_1
Caption: D98 in a previous study, and identified 3233 downregulated and 380 upregulated DEGs (Table **S5**)  Additional file 5: Table S5. Downregulated and upregulated protein coding genes
Genes (2392): KCNS2 KLHL4 RFC4 CLIC4 NUTF2 TRAM2 KIF3C COPB2 ST6GALNAC5 UBE2I DTL BRIX1 SLC16A5 COL8A2 KCNJ3 MNS1 PTPRD ITFG2 POFUT1 CHEK1 FANCA RBM12 FAM20A SYT16 RBBP8 PSMC3IP B4GALT2 TLL2 FARS2 ERC2 KERA PAICS RNF169 PTH1R CLDN11 KATNAL1 ADAMTS14 WFIKKN1 TMEM131 ATN1 NSD2 EVPL KIAA0408 KCTD18 NPM1 RAB8A POLQ BIVM SCML2 NMB GSDME SPOCK1 RGMB TSLIG3B PPP1R1C MOSPD2 SLC66A3 SDF2 NAV3 C17orf58 CHRNB4 NUP43 FAM76B KDELR3 PARG HAUS2 POSTN WDR86 PCDH7 REXO5 FREM2 ASB9 NELFCD FZD8 DGKH CBLL1 TMOD3 PDK1 KMT2E CGN UCHL3 COL9A2 U2AF1 GRIA3 OPCML SLC30A10 SCFD1 LRP2 KLF4 FREM1 MYO6 TRMT61B DDR2 NR2F1 NUP155 CAB39L RRP15 SEMA3A UHRF2 MAMDC2 SACK1H HTR1D FAM110A RRM1 FAAP100 ERCC3 ADAMTS9 PIGM PALLD NFIB APOH PTPRU ABCA2 MEGF10 HEXD PANK2 SOX5 KCNT2 TMTC1 CDC6 NIN CC2D2A WNT2 ARCN1 HDIP1 ARHGAP5 STAU2 MSTO1 PAK4 CCDC91 MMP23B CDH15 COG7 ITGA6 AMER1 LRRC49 FSTL1 PPIC KNSTRN NAV2 TMEM169 UEVLD ZFAND4 WDR90 CMTM3 FEZ1 CDC25A RERGL PSD2 CDCA3 UMPS LRRC17 AMOT NAIF1 GTF2B CACNA1G THOC1 OGG1 DNA2 CKAP2 SMARCAL1 SLC6A7 CYP26A1 DMGDH FAIM2 AKAP9 PRICKLE1 DENND2A MSANTD2 RBM25 MAP1LC3C FRMD4A SCAI SPATA17 GPR39 PLSCR5 PLEKHA8 CHST11 ZDHHC8 RASL11B DCX CCNA2 SHC2 USP3 HACD2 HNF4G CSTPP1 TAGLN3 AKR1D1 SLC10A4 NUP58 VWA2 TCERG1 TNNI1 CALCRL DCLK2 C1QTNF2 ECHDC1 BRD7 PAN2 CAD HSBP1 TEAD1 MIPOL1 COMT ATP2B2 RAD51C MELK PLK4 SMCHD1 COL23A1 ABI1 CLMP GABBR2 LAMB1 SCAF11 COL5A2 KATNB1 HIC2 NOL8 INTS14 PHGDH EPHB3 ZNF462 ACSF3 DHX57 CDH18 PRDM11 CTNNBL1 LRRC38 NUBPL RAD18 RGS12 ADCY8 TNFRSF19 ARF5 GPSM2 MIS18A TMPO PRKCI SORCS1 SRGAP1 SYT13 SSRP1 CHRNA4 BIRC5 PRKAR1B TRIM45 HMG20A RECK CSRNP3 LLGL1 DNAAF1 NOL9 MCPH1 PARD3 LATS1 MCF2L2 ATRX BAMBI TMEM14A ASTN1 RARB NAALADL2 HOXD9 RSPO2 MARVELD2 CEP164 PRMT8 INTS7 LRRC59 OIP5 COMMD7 DCAF13 CDV3 AGA TMEM266 SNRPB2 GPATCH2 PLCG1 GAR1 PHF2 SMARCAD1 CCDC50 SEMA5A PPIL6 STARD8 CASR ZNF827 VSTM4 SLX9 NEK3 TFDP2 ADAM19 QDPR PROS1 RNMT LONP2 CNTN1 EFHC2 SCN8A TRIO RAB11B ZNF608 ZNF518A MYBL2 EBF1 CDK2 SCD5 NOC4L SPATA1 SEC11A SEMA5B MAPK10 GAS1 CCDC66 EMILIN3 RPS6KA6 KLHL13 ORMDL3 RPGR UBA7 FGFR4 SFRP2 NR5A2 COMMD2 TSPAN6 ACP6 CYP26B1 TBCK POLE2 TMED3 STK32C CNTRL RFC3 SNCAIP NEK1 INKA2 AP3S2 H2AC20 MACROH2A2 CPAMD8 SPAG16 NMNAT2 KIF7 KANK1 CAMKMT EPB41L5 TRAPPC9 ELOVL6 STMP1 SMARCA5 PGM2 MPST STK36 G2E3 GINS2 GPR18 TOP1 SEPTIN11 CACNA2D3 ST3GAL4 ILF2 FRAS1 LMNB2 C4orf33 PRPS2 RHOJ RBL1 SRR NCALD PTGS1 SPARCL1 SLC30A1 ITGB3BP LPAR4 TMEM47 RPA3 OTUD4 GHRL ERI1 PELI1 CDCA7 PTPRF TFAP4 FBLIM1 RBM24 CFAP36 MCM8 KCNN2 NOP14 SMAP1 LTO1 SGO1 KAZALD1 ZDHHC6 ACVR2B DTWD1 RAPGEF2 C2CD2 AGRN COMMD10 RABL6 SF3B4 PIK3C2A C1orf159 WIPF3 LHFPL2 SLC35B3 SUZ12 CBX5 TCFL5 NSMF RLIM PDE9A LSAMP STAU1 TMEFF2 DNAH5 CEP290 NCBP3 F2 FANCC SRGAP3 SCARF2 ACER2 FPGS TRABD2B VGLL4 TTLL5 SLC39A11 SPATS2L TMX1 ATP2A2 SSBP3 C11orf87 HPF1 DIPK1B CREB3L3 PALB2 ADGRG2 EFCAB7 PUM3 RAD51AP1 MYO7A AHDC1 TADA2A SMYD5 AGGF1 LAPTM4B SH3RF3 SFXN5 FASTKD1 TMEM26 GORAB SMIM15 OGFOD3 KCNMB4 RGS9BP AFDN TMEM108 GRIP1 MSH4 LUM PHACTR2 HDAC2 GCSH RPL5 CDR2 PPFIA2 PCYOX1L CNNM2 MBTPS2 NR2F2 TAF7 MYO16 ERCC8 DAPK2 KAT6B STIL PRPF38A GSAP UROC1 SLIT3 LRIG3 AAGAB C17orf113 CENPF PNPLA7 GALNT17 ST8SIA6 OSBPL5 FUBP3 JMJD1C DNTTIP2 OSCP1 P3H2 RIC3 HNRNPA3 DOK4 SKA3 CDH5 EMSY SPON2 ZFHX3 VASH2 PDAP1 PHF14 PIBF1 CLSTN1 DCLRE1A SMAD9 ALG8 SHISA2 BOC GABRB2 DHRS11 CYP17A1 DRD5 FNDC5 PASK NOX4 ARHGEF10 DMRT2 IGF2BP2 UCHL5 MEF2A GALNT2 RPL9 BICD1 ESD AHCY PPWD1 PCBP4 EVC LAMA1 PMVK NCAPG ASCC2 LRRC15 AZIN2 NIPA1 CENPU SP3 RBBP7 ROBO1 NALCN KDM1A CAPN15 COPE ID2 STX19 KIF11 CCDC149 KATNA1 NXPH2 TMEM165 MED15 CDC20 RBFOX3 ARGLU1 WDR31 ODR4 SETD6 COL11A1 CCNC UBXN2B RSPH9 NSMCE1 KRT20 MYRF PPEF2 CDC23 RPS24 FBXO39 KIF15 ADGRA1 DOK6 WDHD1 ADAM12 STC1 RBBP4 GNMT SLC15A2 ADGRA3 LRP1B MCM2 WLS TRIM3 CPZ PLPPR3 UNC5A STK16 H3C13 OMD GNPTG SPTBN1 ING4 FARP1 PTGFRN ABL1 ZC3H11D UPB1 LPAR1 GOLGA1 UPF3A ARHGEF4 NKAIN4 RAP1GAP2 B4GALNT4 GALNT7 CHSY1 SASS6 OSR1 AGPAT3 NCKAP1 SRSF10 NAPB BMAL2 PRR5 CCDC177 ZNF800 BCL7A FMN2 PGGHG FNDC1 EVL CENPT SMARCB1 TSHZ2 JAG2 PKHD1 CHN1 KNTC1 COL5A1 RFLNB LRWD1 BLOC1S2 HOXA4 ZNF384 NEU3 SNRPB FBRSL1 LRRC73 NAT10 ANOS1 INPP5J TSPAN12 AADAT FAAP24 MB21D2 ATP11A CRCP BGLAP OGN IFNAR2 YOD1 MAP4K4 VSTM2L CEP350 FAM149B1 MYCL PTN APLNR BEAN1 SOX8 AP3M1 CDK14 SFSWAP CENPN TMEM69 MAP2K4 EPB41L1 CPT2 ARVCF CWF19L1 EFNA2 TRA2A ATP4B UBXN10 CPPED1 MEOX2 HMCN1 IQCH HMGN2 NCAPD2 CDON CADM1 DPYD PDS5B CIT FAM204A ASXL3 TCF7L2 PDIA5 GZF1 EBF3 TDRD3 MTMR4 SDAD1 LRRTM4 LIMCH1 CLXN MEX3A HMMR ADAM22 STMN3 CEP70 TBC1D19 MTA3 LSG1 CPNE1 FGGY HAL TPM4 MIDEAS MAPRE1 DCLRE1C ELOVL5 ADAMTS18 GXYLT2 IFT122 CCDC80 MYLK3 KCNH6 CNN3 ASAP3 PAXIP1 ABLIM3 CEP170 UNC5B GFUS G6PC2 TNRC6C TBL3 MED10 RND2 NGFR SLITRK1 RBFOX1 DHRS3 COPG1 ASCL3 SCG3 GHSR CTTN SLC35F1 MTCL2 OCA2 SEMA6A C17orf75 CEP128 HMGA1 SSBP2 MTBP SBF2 TOMM22 FAM13B RGMA CDK2AP1 ELAPOR1 ARL3 DZANK1 CAPN10 PSAT1 JAKMIP3 GPM6B KCNT1 DNAJC27 CASK CTPS2 ADGRB1 PRDM5 CCNK DVL3 CEP112 NCAM2 BRINP3 ARHGEF39 RFTN2 CWF19L2 LAP3 ADGRD1 UGDH SMC3 ANKRD13B CENPH TRIM36 CHST1 RHBDF1 METTL14 HSPA12A INTU GYPC PFKFB4 RPS27 ABCC5 ING3 TDRD9 DLC1 SKA2 NSG1 SYT6 HAT1 GALNT13 RNF2 MMP27 NCKIPSD TOP2B MDH1B KIF25 VIP GHRH BAP1 TTC28 IFT172 AK6 HUNK OAT COL24A1 DNM1 CGNL1 MACF1 NUDT6 ABRAXAS1 FEN1 CTNND1 TSSC4 MKRN2 CADM2 DEPDC1B ETNK2 BCR TNN RAB33A HS1BP3 NDC1 RSL1D1 OBI1 TMEM131L WWC3 TRPM7 ALDH1L2 TERF1 P4HA1 SMARCC1 TUBB6 ST6GAL2 CAMK2A GNL3 RGL1 CAMK4 CTBP2 CTBS EPHA3 FRMD3 DPP10 CACNA1D HAUS8 XRCC4 HMBOX1 ERH ALAD CCDC171 ZCCHC4 XRCC6 RMDN1 LRTM2 USP54 FAM171A1 PHC1 DNAL4 THBS2 NOVA1 TMEM170B COL1A2 PLPPR5 VAT1 IFFO1 BCL9 PBK SALL4 TCEA2 SRSF11 NCOR2 ARHGAP32 SLX4IP GEMIN4 HHAT HNRNPU POLR2D PTHLH PACS1 FAM91A1 CBX6 LINGO3 CHCHD6 GLI3 ARL1 SAP130 DBNDD1 ANO3 EPB41 ADGRA2 DNM1L TSPO2 GRM7 FANCB PREP SH3PXD2B MFAP5 HDAC4 RAP1GDS1 TRAIP SAR1A ABCD4 PTPRG PRAG1 TSLIG2 HDAC3 ZNF804A IGDCC3 MASP2 KIAA0586 ARHGEF26 BUB1B HMG20B ORC4 ARHGAP21 MGME1 FHIT CTNNB1 ABCA12 LRIG1 CKS2 GPX7 TOP1MT TRPM8 LCMT1 FSCN1 GLT8D2 MCM10 CHTF18 YAP1 PHLDB2 CACNG4 COX18 SMARCA1 FRMPD4 PRKAR1A CCDC18 LRRC52 MAP7 HDAC1 CEP250 FAP DMC1 RPS6KC1 ITPRID2 SHISA9 TOP3B CCNF UBA2 IL17RD MDGA2 TCEA1 TNFAIP6 PDGFC SMARCE1 AURKA LCORL ELMOD2 FLRT3 TTLL12 DLGAP2 CPA6 GPC5 DCN INSC PRKDC SACK1B TMEM39B ADAMTS3 SLC25A21 MGRN1 CLSTN2 NIPSNAP1 SYT11 DGKI SMIM5 GTF2F2 B3GLCT URI1 NCOA3 GALNT11 CPE PDLIM4 STXBP4 CORO2B SH3GL3 SHROOM2 NUP93 LRP2BP CLSPN NUP133 SCARB1 ZNF341 MAPK11 PDIA6 CDK5RAP3 LGR4 ADCY2 DGKB NSUN3 GUCY1A1 DDX46 SAP30 CSE1L CCND1 NHSL1 TRA2B DDX6 MAML2 SLITRK2 SRMS CASS4 CFAP107 ZNF423 FAM114A1 MACO1 MINDY3 SGCE HNRNPA0 RHNO1 THRAP3 HNRNPK EZH2 MAP3K19 FBN2 TECTA DACT1 METTL9 RHPN2 SMAD3 GFRA1 SULF2 NOPCHAP1 GNAZ LYRM4 AFAP1 IGDCC4 MAD1L1 HOXA2 RASGRF2 MC5R MBD3 FGF2 MID1 GET1 DPCD TRPM6 PEPD CRB1 KIF1A GPR87 PPP4R1 SUGCT METRN RIC8A E2F1 GNAL PCNT MARCHF3 GTSE1 KIF24 N4BP2L1 GASK1B GNL2 CDCA4 KIF26B DPP6 LRPAP1 DCBLD2 CCDC88A GLI2 SPTAN1 ZNF385B HDAC10 ATR MAP2K5 ARG2 GSR TRIP13 HORMAD1 KIAA0319 SNRPC COLEC12 PLOD2 EFHC1 NKD1 PDE1A ZP4 GGT7 MYCN DDB2 CENPW FAM110B SLX4 C20orf96 ARHGAP28 SULF1 SH3D19 ZMYND11 PACS2 TRMT6 TEX10 SLC16A2 BAG1 CARS1 ELAVL4 GRID1 DRD3 RCOR3 RABEPK ECRG4 SOX4 WWOX ZEB1 HMGB3 RNASEL PRSS12 INPP5A SCAMP1 CCDC14 PIGQ ST6GALNAC3 CRTAP ICA1 GMNN SEMA3F FGF14 SORCS2 TMEM65 KRT19 MAGI3 NUDT13 PHEX SF3A2 LAMB4 ECM2 SKP2 SFPQ SLBP CDK5RAP2 ZBTB5 ANKRD50 SUFU CEP20 POFUT3 ZNF692 CTNNBIP1 P4HA3 MYO1B KHDRBS2 CELSR1 EPHB2 LRRC75A FAT4 NDST1 HABP4 RAB30 KIAA1549 MLNR NECAP1 SPC25 SUCLG2 TBX3 UBTD2 PRIMA1 TCTN3 WDR11 CDK18 TMEM39A HS2ST1 NTRK3 STAM PTCH2 SMC5 TAB2 WDR91 PTPRS MPHOSPH10 TP53INP1 DACH2 FHDC1 POF1B TBP RASGEF1A BNIP3L ARHGAP6 DENND1A PUS1 KIF23 GABPB2 DSP CDK1 DPY19L3 RCN1 DDIAS FANCF HAUS6 MYBPC3 SPRY1 COPA DCK DDX10 WT1 DYNC2LI1 FOXRED2 HECW2 IGF2BP1 IFT74 GNAI1 PTPRT ANK2 TSHR ADCK2 FMNL2 ARSJ KIF18B SMARCD1 PABPC1 XXYLT1 PNN KCNS1 COL20A1 DRC8 CELF1 ETAA1 ABCG5 SLC4A4 SUMO1 IFT81 ARK2C TEAD4 NR6A1 LRRC1 TIA1 BCHE ADK HYCC1 RNF26 SCCPDH SEPTIN8 OIT3 EFR3A CDK6 APBA1 CNR1 PTPDC1 DEPDC7 KCTD17 UBE2E2 PCDH10 NID2 FANCL MICALL1 ZC3H7A RASGEF1C HMGB2 VILL TGIF2 SHOC1 CASP2 CDH7 DGCR8 CSNK2A2 CBX2 PIP4P2 APP PHACTR1 C4orf46 RCC2 DZIP1 RAMP3 RUVBL1 MUSK COX16 TCTN2 TWSG1 ARL4A WNK4 PPP2R3B KCNC1 COL14A1 TPX2 EPB42 DHX36 FSTL4 RIMKLB RPSA NRXN3 TMOD1 MAD2L1 TBC1D12 DSCC1 LMNB1 ADD3 RAB26 CDC45 CIAO2B MYOZ2 XPO5 RPRD1A TPBG U2SURP TYW3 TMEM167A SLC9D1 GTF2IRD1 PRRG3 HIRA MDGA1 FNBP1L PIP5K1B TLE5 PRC1 CALHM5 SLIT2 ALDH1A2 KCNQ3 LDLRAD3 ACLY MMP24 TTYH2 LIN9 MTF2 IGSF11 IFT57 MPP4 TTC13 CHRAC1 DNAJC17 APBA2 MBIP PTRHD1 SEPTIN7 ASPHD2 SELENOI ERLIN2 TP53I11 PPFIBP2 ALB TXNDC12 TMED5 TOPBP1 COL15A1 ATIC RNASEH2B PRRX1 PHTF1 SRPX2 PPP2R2C BAZ2B CLDND1 TEN1 TRIB2 KIRREL3 TRIM37 POGLUT2 WDR12 MCM5 MYOM3 PHLDA1 RNF43 CCDC77 SLC22A16 SDK2 RCBTB1 CDH11 IRAG1 CHODL SIGMAR1 CPNE9 CCNB2 DIAPH3 CYP1B1 TRIM9 MATCAP2 RBMS3 FANCM WDR76 PBRM1 PMEL CHRND HELLS RIDA P2RY12 RHAG SRFBP1 PRDM16 CASP6 FIGNL2 GM2A PPP1R14C MSH2 RACGAP1 DDX42 CHERP SCRN1 WRAP73 ST8SIA2 SDK1 KIF2A RWDD3 KCTD15 LTBP1 CNDP2 CEP135 CDC123 BMP3 RFLNA SYT1 ALG5 PRPSAP2 PLXNA2 NSG2 SCAPER SFRP1 SAMD13 ARHGAP1 KIF14 CDH17 NUP153 ADAMTS19 EYA1 APOOL NRG3 DONSON STK35 RAB31 PPP1R17 EDN3 ARHGAP23 WIPF1 MSANTD3 ADPGK ABCC2 SUCO WNT5A RIOK1 ERBB3 ERGIC3 FAM131A SERPIND1 GALE PARD6G TDP1 GNAQ PLXND1 ENPP3 CFAP45 SLC12A4 C1QL1 SH3GL1 PAG1 GPR137C RNF208 PKIG PLAG1 GALK2 E2F8 SFR1 ANGPTL1 TNRC6A SMPD2 SEC63 TIMM9 CBX1 CENPP MYL10 SSTR4 CPSF4 KIF26A SRPK2 TTC8 FGF12 NEK2 TOM1L2 TMEM200B MAB21L1 HFM1 TICRR DENND6A IL17D MCM9 EXOSC9 PAX9 CDKN2AIP ITM2C SEC22B WASF1 LUZP1 CDKL5 CENPO NDC80 RCC1 CENPK DPYSL3 STT3A FIBIN UHRF1 DCTD MIPEP MOB1B BMP5 PTPRK OLFM3 ZCCHC8 BIRC7 PLCD1 PMS2 PPIG FAM131B FKBP10 TBC1D31 CUX2 NUDT21 CYYR1 LYRM2 EFNB1 MEI1 FNDC7 PSPC1 FBXW7 TSHZ3 BTBD6 CRB2 PARP16 RPL22 LRRTM1 DNER RAB32 LMLN CDR2L UTP18 MPG SURF6 TK1 ZWILCH POC1B USP33 GRM4 FRMD1 LRP11 GFRA4 RAD52 ETV1 YWHAB KIRREL1 CHST12 SNRNP40 MGST3 AQR ENO4 PAM NCAPH AGBL4 ANP32E WARS2 GNG11 ODF2 TMEM132C SLC35H1 GIMD1 CCDC43 PLS3 EMC2 INHBB NEO1 FMN1 C5 GREB1L THAP5 SNRPD3 AGBL5 PLEKHG1 FBN1 ZNF148 ITM2B COMMD8 YWHAQ CREB3L1 TAMM41 MAF A2ML1 CNGA3 GPX8 AK8 MMAB FAM184B HESX1 SPRED2 LAMA4 P3H4 SLC4A10 NPAS3 DMAP1 GLB1L RHOBTB1 CCNJ SUGP1 LANCL3 RGS7BP ABI3BP GPR176 C1QTNF4 FSHR INTS11 CERCAM NIBAN1 GRIN3B YDJC ABI2 SLC16A14 GNB5 SF3A1 ACVR2A RPS6KA2 CRISPLD1 PROSER1 BRIP1 DLK1 MSC ECE2 HECW1 ADAMTS17 MTURN RBFOX2 DPYSL4 STXBP3 NOTCH2 ATL1 PCDHGC3 SERTM1 PRLR TBX5 STARD13 DLL1 PIERCE1 CXCL12 KDF1 SSR1 C1orf198 EFNA5 CIRBP LRR1 JADE3 IFT56 PPP2R2B ZC3H13 KHDRBS1 NSRP1 KCTD2 PGM3 TAFA5 HOXD4 HOXD3 TENT4A CYBRD1 RAB6B CRABP2 PIGS LDB1 L3HYPDH WEE1 RCN2 GDPD5 SRP14 CASP3 NEXMIF SLC31A1 PNLDC1 PITPNB TMEM263 XRCC2 TMEM192 KCNG3 NUCKS1 RPL24 NTF3 MPPED2 MINDY4 GRID2 PKP4 SMC2 MCC CIP2A COLGALT2 TBX22 HPS4 BICC1 SLC2A8 ARID4A IGF2BP3 KRAS MYO1D COL22A1 YWHAE PLK1 FBXL13 VSTM2B AQP9 JAZF1 TPST1 RUNX1T1 KDM3A NUP188 TEX9 HOXD10 COPB1 ORC6 SASH1 CSMD1 EPHB6 ARHGEF3 PRTFDC1 NUSAP1 NUCLEOLIN PCID2 NUP160 GRAMD2B FBXL7 DYNLRB2 EYA2 PAPPA COPZ1 CSMD2 GRIP2 KLHL2 DLEC1 RNPC3 ZMYND8 GNG5 MAP3K7CL TCF3 MTFR1 FNDC10 RNF217 SNED1 WRNIP1 POLA1 ANTXR2 SKI OLFML3 RAB11FIP2 CHRM4 LCLAT1 GINS3 WDPCP RSU1 GRHL3 NANP LRRCC1 THBS4 WWC2 PTS PLCH2 CCNE2 SDCCAG8 SLC75A1 GPC1 ASB7 LHFPL6 MTSS2 ANKS1B ARHGAP42 XRRA1 CPAP EPYC EML4 ARHGAP10 TUB MCM3 ASPM CNOT8 ETV5 NEK4 ANGPT2 CDKN3 SNX7 IFT140 CHRNA1 DHX37 ELOC SERTAD4 CHRDL1 EME1 SNX1 MEF2C DUT KREMEN1 MEGF11 DEPDC1 ENOX1 PLCH1 GLT8D1 CRACD DAB2 DNAJC9 FAM184A TYMS SETBP1 MYO9A TJP1 BARD1 HSPA14 FRA10AC1 DYNC1I1 SLC6A2 KLHDC8A MCM6 QPCT PXDNL PATZ1 IQSEC1 YKT6 PLXNA1 DOLPP1 HMGCLL1 USP42 TSPAN4 PRIM1 PRICKLE2 NUDCD1 MPP3 LEPROT NCOA1 CEP83 SPOCK3 LYAR ACSL3 GATAD1 ARHGEF7 SH3PXD2A FYTTD1 RRP9 COL9A1 ROBO2 NRG1 ATAD5 NECAB1 YES1 EGFLAM ASTN2 MFAP2 HOXA5 CENPI DHX35 EVC2 HSF2 NRDE2 NCS1 OLFML2A CENPM PLD5 PARN NUP107 PUS10 EFTUD2 FAM89A GNB3 IFT54 TTK NSUN2 USP1 CNOT2 COL19A1 CELF5 NCAM1 TACC3 PLEKHA7 KIF20A TMOD2 DPYSL2 LGI2 TMEM200C GAS2L3 MED14 EXO1 RPH3AL AMMECR1 ADAMTS5 CDC42BPB RBM17 ATP2C2 ARMC9 IQSEC3 PLPP5 OLFM1 PPHLN1 NSL1 CSRP2 SYCP2 ARID1B TMEM132B ALG6 TFAM CKAP4 SOSTDC1 RNF152 USP16 SETD4 TUBGCP3 SARM1 NAP1L1 PELI2 NCAPG2 ST14 PEX12 PRIMPOL MYMK HEATR6 SORL1 CTSO DBR1 SULT4A1 HNRNPM EGFL6 TANGO2 KLHL27 EIF4H ODC1 MTA1 RALGPS2 MAL CHTF8 FBXL2 ERCC6L NAPRT GPR20 PGAP4 ABTB3 POGZ PLCB4 B3GAT1 ARID2 CECR2 TMX3 SLC35D4 GRIA2 C6orf120 FZD3 RAB34 DCAF17 NFASC MED4 RAB39B MYO10 BCLAF1 FKBP7 TBCCD1 HERPUD2 CSNK1D LARP7 HAPLN3 KPNA2 DLGAP4 LRRC71 ARFGAP3 ATP9A SSTR2 NCOA5 SEPHS1 SPDL1 SRRM1 C3orf18 YEATS2 HSD11B1L CYP7B1 CNOT7 ITPK1 HMGB1 CEP89 CDIN1 PTMA ACTL6A APBB1 PAX3 SEH1L MAGT1 HSPE1 MEAK7 DGKG CSNK1G1 TRAF4 DDX51 PCGF3 EXT1 MIS12 SPATA6 PSME3 SRSF5 SF3A3 TASOR SF3B6 RBP5 CHID1 TOE1 ANAPC5 ERLIN1 ORC2 NUCB2 GALNT18 UBE2T CHD1L CYRIB NUDT2 LDB2 TTPAL OSR2 PDGFA IGF1 COL26A1 RARS2 CBFA2T3 RFC5 CACNA2D2 ZBTB39 MREG BMS1 SESTD1 IQCE TTC21B GLDC FOXP2 DYTN CAPN5 CEP55 PRIM2 ADNP2 SACS CNMD NFAT5 MAEA HSDL1 DNAH7 IFT25 ALYREF PPP2R5C RALA NLN TAF15 NUP214 TMEM254 ANGPTL4 MTFMT CPNE2 NTN3 RPS7 POLE3 TET1 TMEM132D APCDD1 KIF18A LOXHD1 NLGN3 EPB41L3 HMGA2 DTYMK FGFR1 TMEM97 CTNND2 SLC24A3 PRRG1 DDX24 ANKRD17 VANGL2 GTF2H1 MYEF2 ADGRL2 PXDN CELF2 SBK1 SETD1B CDC7 TUT7 TMEM64 EPHA7 DLG3 SIDT1 CDCA7L XPO4 TRIM24 FJX1 H1-10 CTNNA1 THSD4 ATG10 TP53BP2 XKR6 TOP2A PMM2 LYPD1 RTTN PAMR1 CFAP91 VGLL3 NRAS SMC4 KCNQ4 PGBD5 DBN1 PKP2 ZFYVE19 REPS2 HOXD8 NUFIP1 PODXL2 NTNG1 SS18 CCDC102A ZNF703 DSEL RAPSN DNAL1 THADA RASSF3 TMEM144 MMP16 TNRC18 VWCE CFAP97D1 CELSR3 G3BP2 ADD1 GPC4 FZD1 DUSP22 MPZL1 NEK11 MMS22L VSNL1 IQCK SARDH NECTIN3 FANCD2 KLF7 XRCC5 ERICH1 MYH7B PARPBP FRMD4B LCT DCHS1 MANEA MYDGF FAT1 DSE POU2F1 CYRIA PPME1 SAMTOR FBLN1 PLS1 REV3L JAM3 ZNF362 DHX33 ADH5 PDE6D SLC38A6 TOMM70 SELENOM PHAX ZW10 MED24 L3MBTL1 WASHC5 FAT3 RBPJ FGFR2 KIAA1143 ICE2 LSM7 MDFI MAPK12 ANTXR1 MTMR12 BUB1 COL9A3 DACH1 FADD BPHL ZNF512B KCTD6 VSIG10 RAD51 LMAN1 OTOG SH3TC1 TIAM2 BBS4 SEC24D TWIST1 FCSK ARNT2 HP1BP3 SLC2A10 SHCBP1 CEP192 PITX2 GPR161 KIAA0753 SMC6 C5orf24 ZC3HC1 CWC27 VASH1 SLC6A13 SORBS2 SEC62 STK39 RAD21 PIF1 VRK1 NOP58 CENPL DENND6B RNF126 EPCAM TSC22D1 ZFHX4 FAM169A NUF2 HSP90AB1 KCNA6 SMAD5 ATF7IP HTR2C EIF4A3 MYOG PENK PTPRA CPSF6 ZNF516 JARID2 FOXF1 BRCA2 ZNF76 PHLPP1 CACNB2 PTK7 GPR183 RASA3 ACADSB GINS1 POGLUT1 SCAMP5 PCDH18 DACT2 CEP95 KIF27 MAST2 SLC5A1 NPNT DYNC2I2 GPR162 PHYHD1 PDE5A RAP2A IGFBP5 GAS2 CYFIP1 GJD2 USP6NL TYRO3 HOMER1 NRCAM KIFC1 PPP1R12A BPTF CNTN3 PDGFD RNF38 WNT11 GJC2 NTAN1 BTF3L4 GLB1 RAD54L FERRY3 VWC2L TRPV3 BNC2 VRK2 DCLRE1B ARFIP1 PCBD1 ZNF385D KPNB1 SEMA3D CHAF1A FZD7 SNX5 SELENOF TMEM178B FBXO5 RFC1 ZFPM2 RNF122 TAF5 EBF2 NUDCD2 CFL2 SMG6 CHRNG SH2D4B OTOR CERS6 LRRC40 DAAM2 PCNA TLK1 PNISR PLXNB2 ZMIZ1 EWSR1 ZCCHC14 UBE2C TSKU NOTCH1 MTFR2 DAAM1 RIC8B HOOK1 TSHZ1 ZNF687 IFT20 LRCH1 VWA5B2 POFUT2 CLSTN3 SSX2IP TMEM17 TCF12 CDC42BPA DPM2 MTPN CTBP1 PNPT1 CEP78 ARHGAP31 BBS7 TRDMT1 CCDC186 SNAPC4 ZNF367 EDNRA GRIK1 PIGU TRMT61A FHL3 AIMP1 SLC35E2B PI15 CDH23 CHDH STOX2 ADGRL3 RBMS1 SIN3A MEX3B SAAL1 GREB1 POGLUT3 ARB2A SMIM14 NXPE3 TP53BP1 GJD4 RPL27 TOR3A COL13A1 CHAF1B CPQ ZC2HC1A INKA1 BRCA1 MARCKS SRPX BMP2K

Column: 12864_2021_7374_MOESM5_ESM.xlsx-UP_regulated_genes-Unnamed_1
Caption: D98 in a previous study, and identified 3233 downregulated and 380 upregulated DEGs (Table **S5**)  Additional file 5: Table S5. Downregulated and upregulated protein coding genes
Genes (264): AGPAT5 XDH CCDC124 FUNDC2 PDE4B TMEM59 PFKFB3 NAMPT MTCL1 UBXN2A ANKRD9 ADRB2 PRKAB2 GSN RNF14 KCTD21 ALPK1 SIMC1 KLHL34 NRGN LGALSL PSMD4 NUB1 FOXG1 CTSB AK1 PHYH SH2B2 SLCO5A1 AOX1 PDP1 INSYN1 PPP1R27 SMIM12 A4GALT FBXW4 YY1 IRF1 NLRC5 CAND2 GANC TECPR2 TMEM255A SELENOO TRAF2 RPL3L AGL GIT1 FRMD5 PLCXD2 RHPN1 NPEPL1 TGM4 SNAP47 MFNG MID1IP1 REX1BD FBXL4 DNAJB2 RASGRF1 UBE2G1 TNFRSF21 PIGY PRKCH CLU PLA2G7 B3GALNT2 AMFR CETP TOM1 C7 KL UCP3 RNF144B ALKBH5 FGL2 FAR1 BTBD2 TOB1 CNST PTP4A2 ABCF3 OPTN TAP2 MGAT4B TMCC2 FHIP1B SLC25A43 MAFA HRH4 USP25 COL28A1 NR4A3 RTN1 MBNL1 MRPL34 PPP1R3D NOS1 STAT4 VPS37A SORT1 VCPIP1 ERAP1 MAP2K3 FBP2 RHOBTB3 PHKG1 ENTREP1 DPP7 COPS5 ANO2 PPP3CA IL12RB2 JMJD6 USP2 C7orf25 DCAF6 PGM1 PKM RNF103 CYP8B1 KCNQ1 CCNG1 PIM3 MOXD1 IFRD1 BAG3 ATP6V0C SLC46A3 WDTC1 GBGT1 SETD7 DNASE1L3 DES SPRTN TNNI2 HSP90AA1 TMEM245 ADIPOR2 CDKN1A ADORA2B PRKCQ ANTKMT PXK COMP GLS SOCS3 ZNF365 FBXO31 DNAJB4 ATP7A CHAC1 ACYP2 KDM7A ANKRD10 DNAJB9 ANKRD1 IL2RB GLRX MRPL18 TMEM63A SUOX SBDS HAGH MAN2A2 PDE4D CORO6 PHKA1 ATG9A MEMO1 ASB14 BRI3 LPCAT2 SLC8A1 SAP30L GNA13 ASIC1 PPP1R3C FURIN CCND3 USP53 SAR1B KLHDC2 ITFG1 CD8A TIFA CRIPT CKMT2 MBNL2 NFATC1 UBAC1 HHIPL2 ALKBH4 FEM1A CD3E OARD1 TNNT3 SAMD8 CD83 ASB2 FBXL15 IDE KPNA5 COQ9 MIEF2 IRF7 SNX17 ZBTB46 POLR3A RRAGD TBC1D8B ATF3 ACAD10 DNAJA1 C1S DUSP3 TMOD4 COPS7A SLC26A5 FBXO40 PHOSPHO1 UHMK1 PCMTD2 PAK1 VWF SMCR8 PPM1J ECPAS CREM JPH1 KCNE3 PGM2L1 KCNJ12 SPNS2 HBEGF AQP3 SLC25A30 PINK1 ACOX2 POPDC3 SNAP29 ZZEF1 SYNM KBTBD12 MAPT GAPDH CDKN2A SLC37A4 TNFRSF11B NAB2 NOCT RGN FASTK AAMDC PRSS23 B2M BLCAP ILRUN SCRN3 TNK2 CD74 CD38 ARIH2 DAGLB
